Paper: PMC12813982
Gene lists read by software from the paper's tables and supplementary files (Rummagene). Names were converted to human gene symbols, whatever the organism studied; row order is not kept.

Column: cb5c00860_si_001.pdf-0-Protein
Genes (38): POLR2I, LONRF2, NUMB, XPO5, PPP2CA, THUMPD3, EIF3A, PHAX, CASS4, UBA6, CTR9, EXOC1, PPFIBP1, HUWE1, SDHA, CDK4, GBF1, SEC63, MYOF, UNC13D, SMOX, FLNA, NUP153, BYSL, STAG2, CLCC1, NOTCH2, TUT7, HECTD1, IVNS1ABP, ARHGEF2, HMOX1, ADAM10, MTPAP, MKRN2, CASP4, UTRN, RASAL2

Column: cb5c00860_si_001.pdf-1-Protein
Genes (16): CKAP5, STARD4, SUN2, SNRPA1, PHLDA1, ITGB7, CEP85, MTX1, CTTN, BIRC6, SDF4, TXNL4B, MLF2, PTPN22, PRRC2C, RPS27
